Gene lists read by software from the paper's tables and supplementary files (Rummagene). Names were converted to human gene symbols, whatever the organism studied; row order is not kept.

Genes (13): BICD1 CPED1 F5 FARP1 GEN1 HEATR6 INPP4A KYAT3 POC5 SH3BGRL SLC23A2 USP16 USP24
Column: supp_065508.117_Supplemental_Figures_and_Tables.docx-0-Exon_and_Intron
Caption: Supplemental Material

Genes (13): ABCC2 BCL11A BPTF FNBP4 GALM GTPBP2 KIZ LAMP3 MIA2 MUTYH NXN RAPGEF6 RIF1
Column: supp_065508.117_Supplemental_Figures_and_Tables.docx-0-Exon_Only_2
Caption: Supplemental Material

Genes (74): ABCC2 ABI2 ADGRV1 AFF3 ARHGEF40 BCL11A BICD1 BLOC1S5 BPTF CCDC18 CD55 CPED1 CRYZL1 DAZAP1 DESI1 DIP2A DLG1 F5 FAM193A FARP1 FBXL20 FNBP4 GALM GALNT11 GALNT18 GEN1 GNL3L GRAMD2B GTPBP2 HDAC7 HEATR6 HGD INPP4A INPP5D KIAA0319L KIZ KYAT3 LAMP3 LIN7C LRP8 MAN2B2 MED12L MIA2 MOSPD2 MUTYH NDUFAF6 NLGN2 NXN OSBPL1A PCNX2 PHF19 POC5 POMT2 PRDX3 RAPGEF6 RIF1 RNF185 SGSM2 SH3BGRL SLC23A2 SLIT1 SNX5 SPATS2 SPTA1 SPTLC1 SRC TBCK TCF3 TRIP13 USP40 WDR13 YARS1 ZAP70 ZBTB40
Column: supp_065508.117_Supplemental_File.xlsx-Human_hnRNP_L_Cryptic_Exons-Gene_Symbol
Caption: Supplemental Material

Genes (75): ABCC2 ABI2 ADGRV1 AFF3 ARHGEF40 BCL11A BICD1 BLOC1S5 BPTF CCDC18 CD55 CPED1 CRYZL1 DAZAP1 DESI1 DIP2A DLG1 F5 FAM193A FARP1 FBXL20 FNBP4 GALM GALNT11 GALNT18 GEN1 GNL3L GRAMD2B GTPBP2 HDAC7 HEATR6 HGD HNRNPL INPP4A INPP5D KIAA0319L KIZ KYAT3 LAMP3 LIN7C LRP8 MAN2B2 MED12L MIA2 MOSPD2 MUTYH NDUFAF6 NLGN2 NXN OSBPL1A PCNX2 PHF19 POC5 POMT2 PRDX3 RAPGEF6 RIF1 RNF185 SGSM2 SH3BGRL SLC23A2 SLIT1 SNX5 SPATS2 SPTA1 SPTLC1 SRC TBCK TCF3 TRIP13 USP40 WDR13 YARS1 ZAP70 ZBTB40
Column: supp_065508.117_Supplemental_File.xlsx-Human_hnRNP_L_Cryptic_Exons-Gene_Symbol_1
Caption: Supplemental Material

Paper: PMC5959245
